Paper: PMC5105193
Source: Rummagene, which extracts columns of genes from supplementary tables. Genes are given as human symbols even where the study used another organism, and not in the table's order.

Column: ncomms13294-s4.xlsx-Phase_II-Unnamed_7
Caption: Supplementary Data 3List of identified mutations and their variant allele fractions from samples of phase II. The “source” column indicates if mutation was called by the somatic variant caller in the baseline, surgery or both samples followed by the variant allele fractions (VAFs) in the samples
Genes (159): PCDHGA8, ZNF311, KCNF1, ERI3, PARL, ZNF550, SPEG, CD33, NBPF14, TRPA1, NUP93, GATA3, ZFP36L2, PTEN, FOXA1, SYNE1, COL2A1, EXO1, OR4A5, SYNE2, ATP6V0E2, PKHD1L1, NHLH1, TP53, ZFAND1, ZFHX4, IQSEC2, HRNR, DNA2, MAP2K4, ANGEL2, CDH1, H4C2, OIP5, C6orf132, TTC14, HEATR1, RYR2, CNTNAP2, FLG, NHERF2, NEB, TBX3, OSR1, GIGYF2, RB1, HDAC6, ARAP2, FBXO44, RUNX1, MED12, PRUNE2, OR6J1, ZCCHC24, BANP, RHEB, HBG1, MGAT4C, KIF2B, GBA3, SPEN, BUB3, ESS2, SPTA1, ZNF274, H1-4, OR5B3, TRIM62, NF1, SRSF6, NFASC, DNAH3, MUC6, GGH, MPLKIP, ASB10, ETV3L, WDR73, FGFR1, POLQ, URB1, KRT71, LCP2, ZSCAN30, ABCA13, MAPK13, PCDHA1, CACNA1H, PSG6, CNTN5, PIK3CA, GPX1, MUC4, FGFR3, TXNDC16, RHOXF1, TERF2IP, SIGLEC1, MYO6, HUWE1, LHX6, CCND1, SNX16, KMT2C, HERC3, HMCN1, DMD, USH2A, LILRA2, ANKFN1, ZNF433, OBSCN, AGTR2, GUF1, ZNF548, SLC9A7, SIPA1L3, RYR1, CCDC42, IGFBP6, FMN1, CSMD1, DYNC2LI1, TAF1L, SVEP1, USP22, ITFG1, PTPRD, TTC9B, COL14A1, ADAM21, ZP4, SLC26A3, S1PR1, ENTREP3, ARID1A, UBAP1, GATM, ZDBF2, COL18A1, GRIN2A, SYT14, RELN, TUBB8B, FRMD1, SYTL2, MUC2, NPAP1, RAB3IP, RBBP6, LRP2, KIF18A, KRTAP4-6, IFNGR2, ATM, RYR3, SVIL, SBNO2, TRIM49

Column: ncomms13294-s4.xlsx-Phase_II-Unnamed_22
Genes (157): NFASC, MAP2K4, SVEP1, KRTAP4-6, PKHD1L1, SVIL, ATP6V0E2, ZFHX4, CACNA1H, TAF1L, SBNO2, TXNDC16, OR4A5, H4C2, DYNC2LI1, HERC3, CCND1, ANGEL2, BANP, MUC4, TTC14, SLC26A3, CDH1, KIF2B, DMD, ZSCAN30, MYO6, KMT2C, GIGYF2, ZNF311, POLQ, RHEB, GGH, KIF18A, GUF1, ITFG1, GRIN2A, TRPA1, FBXO44, NF1, IFNGR2, KRT71, SNX16, SPTA1, LILRA2, NHERF2, CNTNAP2, ZCCHC24, HBG1, WDR73, ANKFN1, OBSCN, UBAP1, ASB10, OR6J1, ZNF548, HDAC6, FRMD1, PCDHGA8, NBPF14, MPLKIP, ZDBF2, EXO1, RYR1, SPEN, FGFR3, FLG, AGTR2, KCNF1, DNA2, SYNE2, DNAH3, HMCN1, USH2A, SPEG, ZNF274, CCDC42, LHX6, USP22, ARAP2, HRNR, TRIM49, ESS2, ZFP36L2, ATM, MUC6, ETV3L, SYNE1, CNTN5, OIP5, SYTL2, SIPA1L3, GBA3, PTEN, PTPRD, RHOXF1, OR5B3, MED12, ERI3, ZFAND1, NEB, RELN, NPAP1, PIK3CA, HEATR1, SRSF6, GPX1, TBX3, GATM, TERF2IP, MGAT4C, ABCA13, PARL, RAB3IP, OSR1, PRUNE2, BUB3, SYT14, COL14A1, TRIM62, TTC9B, FMN1, NHLH1, ENTREP3, H1-4, FGFR1, IQSEC2, RBBP6, NUP93, ZNF433, SIGLEC1, GATA3, C6orf132, RYR3, PCDHA1, RB1, FOXA1, ZP4, RUNX1, PSG6, IGFBP6, MAPK13, HUWE1, SLC9A7, MUC2, CSMD1, COL18A1, TP53, LRP2, ARID1A, RYR2, URB1, CD33, ADAM21, LCP2, COL2A1, S1PR1

Column: ncomms13294-s4.xlsx-Phase_II-Unnamed_24
Genes (158): GIGYF2, GPX1, RUNX1, NHLH1, ETV3L, HMCN1, IGFBP6, OIP5, RAB3IP, OSR1, OR6J1, ZP4, SPTA1, USH2A, GATA3, ZDBF2, TENM3, GBA3, SLC26A3, DNA2, COL14A1, SIGLEC1, NUP93, KRT71, UBAP1, GGH, RYR3, MUC4, PTEN, FBXO44, OR5B3, MUC6, TRPA1, GRIN2A, SPEG, SVIL, NEB, SYNE1, HDAC6, H1-4, FGFR3, ERI3, FOXA1, RYR2, ZNF548, TRIM49, PCDHGA8, ASB10, TP53, SLC9A7, CCDC42, ZNF433, PKHD1L1, BUB3, LCP2, SVEP1, SIPA1L3, COL2A1, KMT2C, HEATR1, TRIM62, CCND1, KRTAP4-6, ZNF274, PRUNE2, ITFG1, DNAH3, SPEN, RHOXF1, ENTREP3, ZSCAN30, GATM, PCDHA1, ARAP2, ANGEL2, ADAM21, NPAP1, HBG1, CNTN5, FMN1, LHX6, CD33, ZFP36L2, ZFAND1, ATP6V0E2, OBSCN, KIF2B, BANP, MYO6, COL18A1, OR4A5, ESS2, TTC14, AGTR2, ANKFN1, FRMD1, KCNF1, MAP2K4, PSG6, EXO1, ZNF550, ZCCHC24, PARL, KIF18A, FGFR1, POLQ, RELN, RHEB, ZNF311, SRSF6, HUWE1, RB1, TUBB8B, URB1, MPLKIP, DYNC2LI1, LRP2, ZFHX4, SNX16, CACNA1H, TXNDC16, RYR1, IFNGR2, TAF1L, ABCA13, PIK3CA, MAPK13, NHERF2, DMD, FLG, TERF2IP, HERC3, SYT14, LILRA2, SBNO2, MUC2, CSMD1, ATM, SYTL2, USP22, GUF1, CNTNAP2, S1PR1, IQSEC2, HRNR, SYNE2, WDR73, TBX3, NFASC, ARID1A, PTPRD, RBBP6, C6orf132, MGAT4C, MED12, CDH1, TTC9B, NF1
